Source: Rummagene, which extracts columns of genes from supplementary tables. Genes are given as human symbols even where the study used another organism, and not in the table's order.

Genes (10): F8, F2, ATP5PF, F7, F10, F5, F9, F3, F11, F12
Column: 13132_2023_Article_1193.nxml--No; 13132_2023_Article_1193.nxml--Unnamed_0
Caption: The inner dependency matrix is as shown below (Table **9**)  Inner dependency matrixF1F2F3F4F5F6F7F8F9F10F11F12F13F14F15

Paper: PMC10154765
